Paper: PMC9013323 (part 2 of 3)
Gene lists read by software from the paper's tables and supplementary files (Rummagene). Names were converted to human gene symbols, whatever the organism studied; row order is not kept.

Column: 13577_2022_685_MOESM7_ESM.docx-7-VGLL4
Caption: Supplementary file7 (DOCX 90 KB)
Genes (57): MFN1, PRKAR2A, LPP, MKRN2, MRFAP1L1, FAIM, SHQ1, RPP14, FRYL, CNTN4, IL12A, OSBPL11, RAB5A, EIF5A2, TMEM39A, FSTL1, SNRK, TGFBR2, SMC4, PPARG, PCNP, PIGZ, PBRM1, SLC33A1, CRTAP, PPAT, TAPT1, ZBTB38, TRA2B, UBXN7, HES1, SATB1, SLMAP, P2RY1, FYTTD1, FXR1, EOGT, ISY1, HTD2, NXPE3, RYBP, RBMS3, MELTF, HLTF, BCL6, SFMBT1, WDR6, CMTM6, CBLB, FRMD4B, TSC22D2, KLHL18, AP2M1, WDR48, FOXP1, PDCD6IP, CTNNB1

Column: 13577_2022_685_MOESM7_ESM.docx-7-TRAM1
Caption: Supplementary file7 (DOCX 90 KB)
Genes (47): COL15A1, FMR1, ABCA1, SLC10A3, STK3, ARMCX2, MRRF, ATP11C, RNF19A, ZNF367, LURAP1L, SCRIB, CLCN5, SLC1A1, ADGRA2, CTHRC1, PHF8, SYAP1, RNF128, AUH, ANP32B, CCAR2, SPIN1, TNC, PHF20L1, SLITRK4, SLC39A14, BAG4, UBR5, PTBP3, DDX3X, SNX16, FAM199X, UBE2R2, SHB, ZFX, FBXW2, MRFAP1L1, SLC27A4, RNF38, CLTA, RANBP6, TLN1, FAM91A1, NDRG1, ZBTB34, ARX

Column: 13577_2022_685_MOESM7_ESM.docx-7-NPM1
Caption: Supplementary file7 (DOCX 90 KB)
Genes (55): DST, HOXA11, INHBA, MTHFD1L, TXNDC5, OSBPL3, CREB5, RNF146, ZKSCAN1, CCDC126, CREBRF, QKI, SH3BGRL2, CYTH3, H4C8, EPHA7, TBPL1, H2AC8, NUS1, SRPK1, EPHB4, ILRUN, CREB3L2, FAF2, GLCCI1, RABGEF1, ARPC1A, TMEM248, FGF18, ATXN1, ZNF394, ZNF655, SERAC1, IGF2BP3, CPEB4, BLTP3A, SRF, GIGYF1, HIPK2, PHTF2, TNFRSF21, UBR2, DBNL, ID4, IGFBP3, FAM8A1, FOXP2, RUNDC3B, PPP2R5D, BCLAF1, PDK4, PPARD, AGFG2, SLC22A23, PTPRK

Column: 13577_2022_685_MOESM7_ESM.docx-7-CTDSP2
Caption: Supplementary file7 (DOCX 90 KB)
Genes (56): KITLG, PITPNM2, ESYT1, NCOR2, RAB5B, CPM, NAP1L1, DUSP6, ATF1, ACVR1B, LEMD3, MRPL42, KRT86, DYRK2, RAP1B, MED21, ANO6, SRGAP1, FAABTP, PARPBP, PXN, EMP1, RAB3IP, RIMKLB, ARL1, STK38L, THAP2, POLE, PPM1H, RLIG1, NUAK1, CORO1C, IKZF4, PPP1R12A, TMT1A, RHOF, SLC15A4, KCTD10, MDM2, HMGA2, GNPTAB, NUDT4, ZC3H10, PIP4K2C, ASIC1, OSBPL8, PPP1CC, CDKN1B, DIABLO, VEZT, KLHL42, TULP3, SPRING1, GIT2, ADIPOR2, GPRC5A

Column: 13577_2022_685_MOESM7_ESM.docx-8-DBNL
Caption: Supplementary file7 (DOCX 90 KB)
Genes (57): TMEM268, KCTD7, TMEM248, ERLIN2, CPA4, CCAR2, DCAF10, RBM48, KLHL9, SCRIB, INSIG1, ASPH, TNC, RUNDC3B, ERI1, ZKSCAN1, UBE3C, HAS2, CBLL1, LURAP1L, FAM167A, YWHAZ, FOXP2, PTAR1, COL15A1, ARMCX2, TSC1, CTHRC1, GNE, TES, ZFAND1, PLEKHA2, BNC2, STK3, ERMP1, SNTB1, CUX1, CA8, MAGT1, MTAP, PI15, DENND3, ALAD, GNAI1, VPS13B, ESRP1, SLA, SPIN4, SLITRK4, AP1S2, MTUS1, CAV2, PHF8, SLC10A3, PRPS2, ATP11C, SNX16

Column: 13577_2022_685_MOESM7_ESM.docx-8-PXDN
Caption: Supplementary file7 (DOCX 90 KB)
Genes (57): PLEKHM3, BIN1, IKZF2, ITSN2, BAZ2B, ATF2, PGAP1, CSRNP3, CCNT2, PER2, PRKD3, SLC30A6, TGOLN2, NEB, PKP4, RGPD2, CCDC138, AP1S3, CXCR4, MREG, ATL2, TNS1, LRRTM4, SDC1, CRIM1, EHD3, TMEM87B, LNPK, RAPH1, BCL2L11, RGPD4, EFEMP1, MTHFD2, GCC2, PPM1G, ARL4C, FKBP7, KIDINS220, RNASEH1, NEMP2, MAP3K2, APOB, FOXN2, GALNT3, RMND5A, SOS1, CCDC88A, SOCS5, RGPD1, SLC66A3, MOB1A, PRKRA, RALB, WDR43, STEAP3, RANBP2, IMMT

Column: 13577_2022_685_MOESM7_ESM.docx-8-HOPX
Caption: Supplementary file7 (DOCX 90 KB)
Genes (56): FBN2, AFF4, HMGB2, TRIM2, SGMS2, PIGG, RNF150, ZBED3, VCAN, SEC31A, EIF4E, MACIR, BLOC1S4, SNX25, GOLPH3, RASGRF2, ISL1, ENC1, RAPGEF2, BMP2K, MRFAP1, SKIC3, RNF44, SLC39A8, LRBA, PGRMC2, MAP3K1, PCDH10, ITGA1, FNIP2, THAP6, CHD1, EREG, USP53, USO1, ELOVL6, SNX18, GEMIN5, IPO11, FNIP1, C4orf46, ELMOD2, ZBTB35, PABPC4L, CCDC152, PPIP5K2, C5orf22, PLK2, MIER3, PCDH7, AP3B1, MGAT1, P4HA2, PDGFRB, CENPE, CPEB2

Column: 13577_2022_685_MOESM7_ESM.docx-8-MET
Caption: Supplementary file7 (DOCX 90 KB)
Genes (57): ERMP1, UBR5, ALAD, FBXW2, PTBP3, FMR1, CNOT7, SCRIB, TNC, SLC20A2, RNF19A, FAM199X, ZNF367, COL15A1, TRAM1, REEP4, VPS13B, SLC27A4, CARD19, LURAP1L, SLC1A1, CALU, AMMECR1, STK3, GBA2, TGFBR1, AP1S2, PHF8, UBE3C, DDX3X, BAG4, FBXO16, SYAP1, ARMCX2, NRF1, KIF13B, EN2, KLHDC10, CCAR2, PSD3, SLC39A14, PLAG1, ANP32B, RP2, RNF38, ABCA1, ADGRA2, DENND3, ZNF395, RNF128, PHF20L1, SHB, PDE7A, AUH, NDRG1, ARX, CLCN5

Column: 13577_2022_685_MOESM7_ESM.docx-8-UBE3B
Caption: Supplementary file7 (DOCX 90 KB)
Genes (57): RAP2A, KLF5, SPTSSA, EP400, ULK1, KLF12, LAMP1, SNX6, AJUBA, ZIC2, OAS3, SEC23A, SH2B3, TMED2, FAM216A, GTF2F2, SLC7A1, EGLN3, DNAJC15, SUDS3, CUL4A, FBXW8, FRY, ZIC5, ATP11A, PAN3, HECTD1, SACS, MEDAG, KCTD12, SHISA2, STARD13, LCP1, SPART, FBXL3, IPO4, MED4, UNC119B, FREM2, DOCK9, SLC46A3, WBP4, COG3, DENR, OAS1, RFC3, RASA3, FOXO1, HS6ST3, RNF10, COL4A1, RCBTB1, RB1, COL4A2, ORAI1, OAS2, TBC1D4

Column: 13577_2022_685_MOESM7_ESM.docx-9-RP2
Caption: Supplementary file7 (DOCX 90 KB)
Genes (5): CLCN5, FAM199X, RNF128, SLC25A43, VAMP7

Column: 13577_2022_685_MOESM7_ESM.docx-9-GAD1
Caption: Supplementary file7 (DOCX 90 KB)
Genes (56): FOXP1, ERG, VGLL4, METTL6, RAF1, NCOA3, MAP3K20, FAM117B, RBM11, PPARA, RBFOX2, GULP1, NFATC2, ATP2B2, NAPB, PIGP, COL18A1, AOX1, RYBP, ADAMTS5, CCR1, SETD2, SIRAL2, TTPAL, RNF24, PRR14L, ARFGEF2, SLC5A3, PHF20, ASXL1, TNRC6B, TOP2B, ZBTB21, HUNK, MYH9, ITGA6, C21orf91, TMEM230, SIK1, SLC4A7, DGKD, FOXRED2, FERMT1, PMS1, CMTM6, CERK, XPC, SNU13, PLCB1, MIS18A, NEFH, ASCC2, CLDN14, PBRM1, FYCO1, MTCL2

Column: 13577_2022_685_MOESM7_ESM.docx-9-TNFAIP8
Caption: Supplementary file7 (DOCX 90 KB)
Genes (56): TAB2, CCNG1, UBR2, H2AC8, IK, EIF2AK1, FOXF2, ACAT2, PTPRK, TGFBI, NUS1, FAF2, H4C8, GTPBP2, IGF2BP3, ECHDC1, SLC22A3, SESN1, SH3BGRL2, TXNDC5, HMMR, GABBR1, RFX6, MAPK14, OSBPL3, SLC12A2, FOXQ1, MRM2, ID4, TWIST1, CREBRF, CTNNA1, PURA, FGF18, PAIP2, PPP1R14C, CEP57L1, COL12A1, PGBD1, BCLAF1, MYB, PLA2G7, MTHFD1L, TBPL1, TNFRSF21, UFL1, MAP3K4, CYSTM1, EGR1, ELOVL5, PPP2R5D, KATNA1, SNRNP48, RNF217, RNF14, SCAF8

Column: 13577_2022_685_MOESM7_ESM.docx-9-FBXO33
Caption: Supplementary file7 (DOCX 90 KB)
Genes (56): DDHD1, BTBD7, PPP2R5E, VCPKMT, NID2, OTUB2, SIX4, HSP90AA1, NIPA1, SUSD6, NUMB, DICER1, UBE3A, BAG5, G2E3, WARS1, SAV1, TC2N, NYNRIN, ARF6, ATG14, GLRX5, CEP170B, DIO2, SMOC1, PCNX1, RNASE4, FCF1, ANGEL1, DORIP1, GNG2, FOXN3, FRMD6, DCAF4, MAX, RDH11, SPTLC2, KCNH5, RIOX1, RCOR1, JDP2, BCL2L2, PSEN1, PLEK2, TMED10, TXNDC16, SYNE2, TDP1, GNPNAT1, CCDC88C, FOXG1, NIN, VRK1, TJP1, BDKRB2, GSKIP

Column: 13577_2022_685_MOESM7_ESM.docx-10-SHQ1
Caption: Supplementary file7 (DOCX 90 KB)
Genes (57): PIGZ, HTD2, BOD1L1, FXR1, SACM1L, SMC4, STT3B, AFAP1, FSTL1, KLHL18, NUDT16, MBNL1, PARP14, NLGN1, PTPRG, CNTN4, PIK3CB, RBMS3, ATP11B, DIPK2A, AMOTL2, NXPE3, PDCD6IP, HLTF, BCL6, SENP7, PPARG, SNRK, LIMD1, TGFBR2, CCDC50, EIF5A2, PPP4R2, CEP63, OXSR1, ATXN7, RARB, WDR48, AP2M1, OSBPL11, HES1, ATR, LPP, VGLL3, GOLGB1, RPP14, SETD5, PAK2, TSC22D2, GCSAM, SENP5, MBD4, SLC6A6, TMEM39A, FYTTD1, BBX, SLC25A36

Column: 13577_2022_685_MOESM7_ESM.docx-10-SKAP2
Caption: Supplementary file7 (DOCX 90 KB)
Genes (56): CNOT7, STK3, RABGEF1, EPHB4, DBNL, REEP4, GLCCI1, SLC25A40, FBXO16, KLHDC10, PDK4, SLC35B4, PRKAR2B, MTERF3, ARPC1A, ZFAND1, HOXA11, MYBL1, IFRD1, ZNF395, CYREN, PHF14, SLC20A2, MTPN, UBE2W, RUNDC3B, NEFL, ORC5, CCNE2, TRAM1, MET, CCDC126, UBE3C, ACTR3B, MPLKIP, ZKSCAN1, PDE7A, GATAD1, CA8, HOXA13, CAV2, CBLL1, PHTF2, POT1, SNX16, TNFRSF10B, STEAP4, DTX2, GIGYF1, EEPD1, IGFBP3, CPA4, PNMA2, AKR1B1, GNAI1, EN2

Column: 13577_2022_685_MOESM7_ESM.docx-10-BMF
Caption: Supplementary file7 (DOCX 90 KB)
Genes (57): ZNF280D, ABHD2, CHSY1, MORF4L1, CCPG1, USP8, TYRO3, POLG, BNIP2, TLNRD1, RAB27A, SNAP23, ISL2, BUB1B-PAK6, ADPGK, RFX7, ARID3B, TSPAN3, IGDCC3, SEMA6D, ICE2, FBN1, HACD3, UBR1, PIF1, CCDC9B, SIN3A, PAQR5, PEAK1, PAK6, NEDD4, RNF111, EHD4, MINDY2, AAGAB, SECISBP2L, THBS1, CLN6, ADAM10, ANXA2, PDE8A, IREB2, HMG20A, CHP1, KNL1, PRMT2IP, INTS14, LYSMD4, DNAJA4, PPIP5K1, SEC11A, MYO9A, GCHFR, ONECUT1, ZSCAN2, KIF23, TRPM7

Column: 13577_2022_685_MOESM7_ESM.docx-11-SEL1L3
Caption: Supplementary file7 (DOCX 90 KB)
Genes (57): NFKB1, ANK2, LARP7, CNOT6L, PRLR, ARFIP1, TRIM2, LIFR, SMARCA5, ANKRD17, AP3B1, ANKH, TBCK, CENPE, AFF1, AFF4, RICTOR, IRF1, PTPN13, FAM169A, PIGG, MFAP3L, N4BP2, SHROOM3, ZGRF1, EREG, BEND4, SLAIN2, DEPDC1B, LOX, ELMOD2, EIF4E, EMB, P4HA2, PCSK1, THAP6, ZBED3, NEK1, CXCL11, ALB, SGMS2, MOB1B, CLOCK, CPEB2, FHIP1A, RNF150, FRYL, ELOVL7, MRFAP1, CCNI, MIER3, ENC1, FBN2, MND1, PCDH10, GDNF, REST

Column: 13577_2022_685_MOESM7_ESM.docx-11-RNF19A
Caption: Supplementary file7 (DOCX 90 KB)
Genes (56): FAM91A1, PLEKHA2, BAG4, COL15A1, RECK, SLC39A14, LURAP1L, NUDCD1, PHF20L1, ANP32B, MRRF, SLC31A2, AUH, TTLL11, DENND3, QNG1, SCRIB, ERCC6L2, SLC27A4, TOPORS, TGFBR1, SLC1A1, ADGRA2, ZNF367, UBR5, ALAD, AP1S2, STMN2, CTHRC1, ERLIN2, OSTF1, SET, NRBP2, ARMCX2, MORF4L2, VCP, PTBP3, AK3, RNF208, TNKS, FKTN, DPYSL2, CARD19, AGO2, INIP, CCAR2, ARX, CDKN2A, FNTA, HAS2, PMPCA, KLF4, TNC, GBA2, ESCO2, PTPDC1

Column: 13577_2022_685_MOESM7_ESM.docx-11-IQGAP1
Caption: Supplementary file7 (DOCX 90 KB)
Genes (57): MRTFB, NOB1, MLST8, COG8, DCTN5, MEAK7, MMP15, PGAP6, MEF2A, CMTR2, PMM2, UBN1, IQCK, CRTC3, SEPHS2, FBRS, PHLPP2, ZDHHC7, CHD2, CNOT1, RAB40C, CHD9, PRKCB, ITPRIPL2, ADCY9, CHTF8, METTL9, CMTM4, ZFHX3, DCUN1D3, JPT2, COTL1, VKORC1, SYNM, CEP20, RNPS1, ABCC1, PDF, DYNC1LI2, FBXL16, UBFD1, EEF2K, TNFRSF12A, TEDC2, FBXL19, GDE1, ZCCHC14, CHMP1A, LDAF1, MBTPS1, UNKL, AMFR, MAZ, NME4, FURIN, NAGPA, VPS35L

Column: 13577_2022_685_MOESM7_ESM.docx-12-SAR1B
Caption: Supplementary file7 (DOCX 90 KB)
Genes (54): TNFAIP8, PPIP5K2, TRIO, MAP1B, KDM3B, CNOT6, COL12A1, TNFRSF21, FER, EPHA7, FBXW11, ELOVL4, ITGA2, CCNG1, DCP2, PANK3, SLC26A2, RAD50, ITGA1, RBM27, NPM1, FYN, ISL1, RHOBTB3, TRERF1, FAF2, RCAN2, CREBRF, NSD1, MACIR, SESN1, EBF1, RASGRF2, MGAT1, FGF18, PURA, DELE1, C5orf24, DIAPH1, DNAJC21, RAI14, REV3L, OTULINL, GPX8, LARP1, VCAN, GEMIN5, CYFIP2, SH3PXD2B, CPEB4, PNISR, MAP3K1, LNPEP, DST

Column: 13577_2022_685_MOESM7_ESM.docx-12-AMMECR1
Caption: Supplementary file7 (DOCX 90 KB)
Genes (16): FMR1, EMD, SAT1, SLC25A43, ZFX, HPRT1, RNF128, RP2, SLITRK4, PAK3, PLS3, NBDY, CUL4B, SYAP1, CSAG1, ENOX2

Column: 13577_2022_685_MOESM7_ESM.docx-12-C16orf70
Caption: Supplementary file7 (DOCX 90 KB)
Genes (56): CYB561, SLC43A2, SF3B3, PCGF2, PIK3R5, TNS4, SMARCE1, PITPNA, MAP1LC3B, NUTF2, NCBP3, ZBTB4, MBTD1, TRIM25, IRF8, CBX1, TSR1, PIGS, GJC1, SNTB2, MYO1C, PMP22, UBE2G1, FAM117A, COX11, MPP3, PLA2G15, BRCA1, FAM222B, ULK2, DEF8, PIP4K2B, MYO19, MAP3K14, NIP7, CYB5B, HAS3, NUFIP2, RAB34, SACK1G, HOXB6, SSH2, SHMT1, EZH1, ALOXE3, KIAA0513, WWP2, BLMH, ATXN7L3, ORMDL3, VAT1, PLEKHM1, APPBP2, RETREG3, TOP2A, COL1A1

Column: 13577_2022_685_MOESM7_ESM.docx-13-GOPC
Caption: Supplementary file7 (DOCX 90 KB)
Genes (57): ZSCAN16, PDK4, EPHB4, AKAP12, BLTP3A, PHACTR2, ID4, RWDD1, ANKMY2, IGF2BP3, PUS7, FAM8A1, OSBPL3, UTRN, DCBLD1, TBPL1, SLC35B4, ECHDC1, CD2AP, SFT2D1, MTHFD1L, TULP4, CRYBG1, ANKRD6, MAP3K4, FOXF2, ZNF394, SRF, LIN28B, TAB2, MARCKS, NHSL1, TWIST1, SERAC1, ARFGEF3, PURB, ADGRG6, IGFBP3, PRDM1, AFDN, NUS1, SKAP2, ASNS, PHACTR1, FOXP4, PCLO, CEP57L1, DGKB, SENP6, SHPRH, CYREN, PHF3, HIBADH, TNS3, INHBA, HIP1, HOXA11

Column: 13577_2022_685_MOESM7_ESM.docx-13-SMARCD2
Caption: Supplementary file7 (DOCX 90 KB)
Genes (57): LMTK1, HIC1, COX10, GID4, SLC25A10, WIPF2, MAP3K3, TSEN54, SEC14L1, ITGB4, PRKCA, G6PC3, IGF2BP1, PRKAR1A, CBX2, HELZ, ALDH3A2, UNC13D, TMEM97, MGAT5B, CNP, RAB40B, MLX, ARHGDIA, PAFAH1B1, DDX42, GRB2, TRIM65, MAP2K3, AKAP1, NPLOC4, MLLT6, MAFG, CCDC137, SMCR8, KIF1C, SEPTIN9, HS3ST3B1, PIGL, IGFBP4, CTNS, ACADVL, PITPNC1, DCAF7, SLC2A4, CALCOCO2, TIMP2, CNTNAP1, MRPL45, KCTD2, UBE2Z, KAT7, KCNJ2, YPEL2, TANC2, UBALD2, SYNGR2

Column: 13577_2022_685_MOESM7_ESM.docx-14-KIAA1549
Caption: Supplementary file7 (DOCX 90 KB)
Genes (56): TES, ZNF655, RABGEF1, ZNF395, FAM167A, MKLN1, CHMP7, CCDC126, SCRIB, ASPH, BMPER, CNOT7, DOCK5, KMT2C, HAS2, CCAR2, MYBL1, PHF14, TNKS, CCNE2, SAMD12, NCOA2, PSD3, MRPL32, TRPS1, CAV2, FBXO16, CALU, DDHD2, TAX1BP1, PLAG1, PHTF2, CPA4, KIF13B, TRAM1, INSIG1, NRBP2, CA8, TMEM248, ZKSCAN1, RUNDC3B, PLEKHA2, SLC39A14, UBE3C, ASH2L, HIPK2, JPH1, UBR5, BAG4, DBNL, SLC20A2, EN2, CREB5, ERLIN2, RNF19A, CDK13

Column: 13577_2022_685_MOESM7_ESM.docx-14-AC139530_2
Caption: Supplementary file7 (DOCX 90 KB)
Genes (56): S1PR2, ENOSF1, DYRK1B, PPP6R1, SMAD2, BCAT2, TPGS2, NUP62, WIZ, BRD4, MKNK2, PRKACA, ELL, MAPK4, RELCH, RNF138, TMEM143, RHPN2, CTDP1, TMX3, TMED1, USP14, POU2F2, ZNF516, TWSG1, MIB1, MEX3C, ZNF615, SKA1, CDC37, AP3D1, RAB31, TXNL4A, ASF1B, ZNF577, ARK2N, SERPINB8, ZNF43, PRELID3A, KANK2, DNAJB1, TIMM13, GPR108, ZNF565, ME2, NUMBL, PTBP1, SMCHD1, TAF4B, COLEC12, BTBD2, BCL2, GAREM1, LMNB2, GALNT1, ZNF772

Column: 13577_2022_685_MOESM7_ESM.docx-15-VDAC3
Caption: Supplementary file7 (DOCX 90 KB)
Genes (56): DECR1, RNF38, FBXW2, ARX, MLLT3, DNAJC25, PPP6C, FKTN, TMEM245, COL5A1, ALAD, ABCA1, LURAP1L, CARD19, ANP32B, ZNF367, MTAP, PSIP1, ARMCX2, INTS8, MRRF, PTBP3, PAX5, ESRP1, VPS13B, COL15A1, TGS1, ZHX2, COL27A1, ZFHX4, SLC1A1, AMMECR1, SLC27A4, ZBTB34, FNTA, PHF20L1, TNC, GNAQ, BNC2, ACER2, DENND3, ATRX, MAGT1, RAB9B, SDC2, SLC44A1, ELP1, TLN1, CAMSAP1, PTPN3, TLE4, TRIM32, PTPRD, PHF8, PTAR1, SPIN1

Column: 13577_2022_685_MOESM7_ESM.docx-15-CSNK1G2
Caption: Supplementary file7 (DOCX 90 KB)
Genes (57): FZR1, STRN, PREPL, PRKD3, C1D, LDLR, AXL, RTN4, TOMM40, PTRHD1, CARM1, SHKBP1, DUSP11, QPCTL, MRI1, EFEMP1, ZFP36, ZSWIM4, ADGRE5, ZFP36L2, ZNF254, ZNF304, ZNF444, DNAJC27, SDC1, PPM1G, LSM14A, NACC1, UHRF1, KCTD15, GTPBP3, ILF3, PLD3, ZNF71, UBA2, ZNF230, LDAH, RAB8A, ZNF507, PXDN, BCL11A, SHFL, BICRA, MYADM, SERTAD2, GRWD1, SLC5A6, CC2D1A, ZNF557, SLC30A3, ZNF274, PVR, NFIC, ARHGAP35, ZNF580, NECTIN2, SWSAP1

Column: 13577_2022_685_MOESM7_ESM.docx-16-UPF3B
Caption: Supplementary file7 (DOCX 90 KB)
Genes (19): PRPS2, TMEM164, RNF128, MBNL3, FMR1, CLCN5, VAMP7, SYAP1, ATP7A, PGK1, THOC2, FAM199X, RP2, NHS, SHROOM2, TSPAN7, SLC10A3, SLITRK4, SLC25A43

Column: 13577_2022_685_MOESM7_ESM.docx-16-DCTN1
Caption: Supplementary file7 (DOCX 90 KB)
Genes (56): PRKCE, HDLBP, ANKRD39, FAM168B, IKZF2, ZNF512, HECW2, HDAC4, LNPK, LCLAT1, EML4, SLC35F5, FIGN, ARL5A, SERPINE2, CXCR4, ATP5MC3, AFTPH, TGOLN2, TRAK2, FOXN2, SLC66A3, CRIM1, SOCS5, TNS1, DPP4, ARL4C, RND3, BAZ2B, IFT70A, AP1S3, SLC16A14, MREG, RHOQ, ANTXR1, YPEL5, EPAS1, SELENOI, LGALSL, BIN1, SEPTIN10, TMEM127, LPIN1, VSNL1, PGAP1, STAM2, FN1, SMPD4, KHK, SNX17, GALNT3, STARD7, FZD5, METTL21A, KRCC1, RAPH1

Column: 13577_2022_685_MOESM7_ESM.docx-17-MXD1
Caption: Supplementary file7 (DOCX 90 KB)
Genes (57): KYNU, BCL2L11, CCDC138, ATG16L1, TBC1D20, RALB, NRP2, ATP9A, RPIA, BMP2, KCNE4, CCNYL1, LYPD6, STEAP3, ITGAV, ATRN, MERTK, MAT2A, FMNL2, B4GALT5, ARFRP1, R3HDM1, DDX18, PRNP, GAD1, CERS6, TMX4, ITGA6, NFS1, SEMA4F, FAM117B, RNF24, HNRNPA3, GPD2, SIRPA, PLAGL2, NAB1, BBS5, RBM12, ZCCHC3, MAP3K20, RRBP1, NAPB, CENPB, TMEM230, ZNF512B, SLC9A2, NSFL1C, TCF7L1, SPATA2, SH3BP4, AGFG1, MFSD6, TRIB3, PCNA, MCM8, TMEM169

Column: 13577_2022_685_MOESM7_ESM.docx-18-BTBD3
Caption: Supplementary file7 (DOCX 90 KB)
Genes (55): HNF4A, SLC5A3, PARD6B, TGIF2-RAB5IF, XRN2, C2CD2, RPRD1B, DYRK1A, VPS26C, BACE2, STK4, SRSF6, MIS18A, HSPA13, TTPAL, CYYR1, CLDN14, PCMTD2, CBR1, GABPA, ERG, RAB22A, HM13, PIGT, SLC17A9, ADARB1, SIK1, TPD52L2, PDXK, ZSWIM3, CHMP4B, LTN1, CEP250, RRP1B, ZBTB21, TRAPPC10, BRWD1, ADAMTS5, CFAP298, DNTTIP1, GNAS, ARFGEF2, PTPN1, AAR2, STX16, C21orf91, RAB5IF, RBM38, FAM217B, MORC3, POFUT1, RUNX1, GINS1, USP25, RALGAPB

Column: 13577_2022_685_MOESM7_ESM.docx-19-COL18A1
Caption: Supplementary file7 (DOCX 90 KB)
Genes (55): MYH9, MRPS25, CCR1, FBXO7, XBP1, CMTM6, NAGA, SATB1, PRKAR2A, PBRM1, ZNF70, THOC5, GTPBP1, SMARCC1, PPARA, ZNF280B, LRRFIP2, GRK3, POLDIP3, FYCO1, CSNK1E, CSRNP1, GLB1, FOXRED2, RBFOX2, JOSD1, ANKRD28, RANGAP1, ATP2B2, CBX6, RAD18, CASTOR1, SIRAL2, SUSD5, BCR, WDR82, PDXP, MICALL1, CERK, CELSR1, SHISAL1, TMEM184B, DDX17, SUMF1, CDCP1, SLC4A7, SYNGR1, PIM3, DCP1A, NUP50, PITPNB, SF3A1, TRMU, CDC42EP1, VGLL4

Column: 13577_2022_685_MOESM7_ESM.docx-20-DENND6A
Caption: Supplementary file7 (DOCX 90 KB)
Genes (55): TBL1XR1, TMCC1, TMEM39A, SLC33A1, GNB4, RYBP, SSR3, DCBLD2, MKRN2, PLD1, OXSR1, LXN, EAF1, MTMR14, SLC6A6, FRMD4B, PLOD2, MELTF, JAGN1, EOGT, TFRC, PLSCR1, TRA2B, MAGI1, NR2C2, RAB5A, LRRC58, OSBPL11, SYN2, ABCC5, RBMS3, PHC3, EDEM1, EIF5A2, CNBP, RARB, BCL6, SHQ1, UBXN7, NR1D2, DZIP1L, HLTF, TM4SF1, XRN1, NCEH1, TGFBR2, FSTL1, PDCD6IP, FOXP1, KPNA1, TATDN2, MISO1, VGLL3, AMOTL2, ISY1

Column: 13577_2022_685_MOESM7_ESM.docx-21-ACVR2B
Caption: Supplementary file7 (DOCX 90 KB)
Genes (57): P2RY1, U2SURP, FNDC3B, ADPRH, RAD54L2, HES1, ATP11B, NDUFB5, IL1RAP, TSC22D2, RNF7, GRSF1, APBB2, IL12A, RPP14, TMEM129, DVL3, MITF, CTNNB1, MFN1, HOPX, SLC35A5, HPS3, PRKCI, ATP6V1A, PPAT, TCAIM, PLXNA1, FRYL, SCARB2, ALCAM, ARIH2, FYTTD1, ZBTB47, CXCL11, NXPE3, SNRK, KLHL18, PCNP, HTD2, ZBTB38, MRFAP1L1, WDR6, AFAP1, NKTR, DAG1, AP2M1, LIMD1, SEC31A, GNAI2, CNOT6L, LPP, RAB7A, FXR1, USP46, TAPT1, MAPKAPK3

Column: 13577_2022_685_MOESM7_ESM.docx-22-LIN54
Caption: Supplementary file7 (DOCX 90 KB)
Genes (56): MYO10, CPEB2, IL6ST, FGFR3, MRFAP1, PCDH10, GPAT3, PCDH7, SLAIN2, COPS4, EVC, USP53, NPNT, LRBA, LIFR, USO1, SRD5A3, SH3D19, RAPGEF2, CENPE, LEF1, RHOH, ELMOD2, SLC7A11, SNX25, RNF150, OTUD4, NEK1, THAP6, PDE4D, SGMS2, ELOVL7, NSD2, FGF2, EREG, ABCE1, GOLPH3, PLK2, C4orf46, SREK1IP1, HTT, TMEM144, ELOVL6, JADE1, KIT, SETD7, ANKH, ANKRD50, SLC39A8, EDNRA, TRIM2, PACRGL, RAD1, SH3RF1, MFAP3L, MIER3

Column: 13577_2022_685_MOESM7_ESM.docx-23-ENC1
Caption: Supplementary file7 (DOCX 90 KB)
Genes (56): ALDH7A1, IRF1, ITGA2, DBN1, PDGFRB, STARD4, AFF4, OTULIN, CHD1, P4HA2, ZBED3, TENT4A, FNIP1, GPX8, DCP2, EPB41L4A, RNF44, TBC1D9B, MTX3, C5orf22, NR3C1, F2RL2, PJA2, PPP2CA, MACIR, MGAT1, WDR36, GEMIN5, SKIC3, FEM1C, RGMB, SEPTIN8, ARSB, DIAPH1, PPIP5K2, MBLAC2, RAI14, HARS1, ZFYVE16, RASA1, MAP3K1, LYSMD3, DNAJC18, AP3B1, DCTN4, POLR3G, ZBTB35, IPO11, LHFPL2, ISL1, FBN2, FBXW11, MCC, BOD1, OTULINL, CDC23

Column: 13577_2022_685_MOESM7_ESM.docx-24-TNFAIP8
Caption: Supplementary file7 (DOCX 90 KB)
Genes (55): TRAM2, CNOT6, FAF2, HMMR, EGR1, GRK6, FAM53C, SGK1, CDC42SE2, PTPRK, MMS22L, TNFRSF21, CYSTM1, TGFBI, ELOVL5, NUP43, MFAP3, ISOC1, CCNG1, H4C8, GOPC, CDK19, CREBRF, G3BP1, EPHA7, FGF18, TXNDC5, GTPBP2, PAIP2, SLC36A1, SF3B5, RNF14, IK, SRPK1, TCOF1, NPM1, ILRUN, PURA, LEMD2, SSR1, SERPINB9, PRRC1, SLC22A23, CTNNA1, COL12A1, SLC22A5, DELE1, POPDC1, CNKSR3, NDFIP1, ECHDC1, BCLAF1, CPEB4, ATXN1, ERGIC1

Column: 13577_2022_685_MOESM7_ESM.docx-25-IRF4
Caption: Supplementary file7 (DOCX 90 KB)
Genes (56): CNPY3, SRF, BAG2, RIPK1, H1-4, SH3BGRL2, PGBD1, SP8, ID4, QKI, FOXF2, SLC22A3, KCTD20, MRM2, PPP2R5D, H2BC5, ANKRD6, C6orf89, AMD1, ACTB, SCAF8, TBPL1, NT5E, SLC60A2, H2AC13, ADGRG6, NUS1, H3C10, H2BC15, H3C6, SASH1, POLR1F, AIG1, PRDM1, L3MBTL3, FAM8A1, PHACTR2, H2AC6, FOXC1, BTN2A1, CD83, ZNF12, MARCKS, TWIST1, CYTH3, MTHFD1L, TNFAIP3, H2AC8, ACAT2, ARID1B, CD109, FOXO3, BLTP3A, KDELR2, PPARD, PM20D2

Column: 13577_2022_685_MOESM7_ESM.docx-26-IGF2BP3
Caption: Supplementary file7 (DOCX 90 KB)
Genes (56): CCDC126, MATCAP2, SYPL1, YKT6, HOXA1, PDK4, DBNL, LMBR1, FOXK1, ORC5, POM121C, EEPD1, HOXA11, RABGEF1, DTX2, MTPN, SEMA3C, CREB3L2, CCDC71L, ZC3HAV1, OSBPL3, TNS3, ZNRF2, GCC1, SLC25A40, TMEM248, BET1, PODXL, H2AZ2, POT1, SMURF1, GLCCI1, CREB5, MAFK, WIPI2, EPHB4, HIP1, HOXA13, IGFBP3, SAMTOR, MPLKIP, TMEM209, SLC25A13, DNAAF5, ANLN, SKAP2, BMPER, PURB, GIGYF1, KIAA1549, GPER1, LFNG, SLC35B4, CDK6, CYREN, NAMPT

Column: 13577_2022_685_MOESM7_ESM.docx-27-PHTF2
Caption: Supplementary file7 (DOCX 90 KB)
Genes (57): CROT, SNAI2, RNF19A, PLAG1, ZFAND1, BPNT2, INSIG1, CA8, TP53INP1, TRIM35, PRKAR2B, NEFL, EN2, CNOT7, PNMA2, ASAH1, STK3, PSD3, DNAJB6, ZNF282, FGFR1, ARPC1B, TES, ZKSCAN1, NRF1, SNX16, AGK, KIF13B, REPIN1, UBN2, ARPC1A, OPRK1, AGFG2, ACTR3B, HR, TRAM1, SLC20A2, WNT16, IFRD1, FBXO16, PEG10, CPA4, TNFRSF10B, CAV2, PAG1, HILPDA, ZNF395, CALD1, REEP4, MTUS1, GNAI1, NPTX2, UBE3C, MYBL1, FAM167A, NOM1, KLHDC10

Column: 13577_2022_685_MOESM7_ESM.docx-28-YWHAZ
Caption: Supplementary file7 (DOCX 90 KB)
Genes (56): ASAP1, SLC7A2, SNTB1, ESRP1, TRPS1, HGSNAT, DPYSL2, CTHRC1, ERLIN2, KLHL9, AK3, ARHGEF10, UBQLN1, SLA, HAS2, SHB, SYBU, TCIM, TLN1, AGO2, DENND3, ADGRA2, KLF10, LAPTM4B, MTMR9, CCAR2, PLEKHA2, ZHX1, GLIS3, BNIP3L, B4GALT1, BAG4, BNC2, SLC39A14, RBPMS, FAM91A1, NDRG1, TACC1, RNF38, PHF20L1, SLC25A32, SPIDR, PI15, GDAP1, FBXO10, ASH2L, NRBP2, EBAG9, MAF1, SCRIB, NUDCD1, PTAR1, EXTL3, UBR5, OSGIN2, RRM2B

Column: 13577_2022_685_MOESM7_ESM.docx-29-C9orf64
Caption: Supplementary file7 (DOCX 90 KB)
Genes (57): LURAP1L, AUH, SLC31A1, PTBP3, INIP, SEC16A, PSMD5, FBXW2, DENND1A, STOM, MED22, TSC1, FXN, PTPDC1, TNC, TSTD2, PRPF4, PAPPA, CDK5RAP2, ELP1, COL15A1, SLC35D2, MTAP, PNPLA7, NEK6, TMEM268, GDA, TMEM245, ZNF189, SPOUT1, EPB41L4B, SPIN1, UBE2R2, ABITRAM, ZBTB6, NINJ1, TGFBR1, SURF4, KLF4, ABCA2, TRMT10B, DNM1, IPPK, MEGF9, SLC1A1, TRIM14, ZBTB34, ACER2, DCAF10, POLE3, ANP32B, DPM2, TRAF1, CARD19, GOLGA1, ALAD, ABCA1

Column: 13577_2022_685_MOESM7_ESM.docx-30-SLC27A4
Caption: Supplementary file7 (DOCX 90 KB)
Genes (49): PHF6, PRRC2B, RP2, TREX2, MAP7D2, RNF128, SLC9A6, IQSEC2, MECP2, PRPS2, LAMP2, PGRMC1, MAGT1, SMC1A, PSMD10, ATP11C, BCORL1, NXT2, MAGEB2, SLC35A2, URM1, DDX3X, EMD, SYAP1, SEPTIN6, SCML2, MSN, SPIN4, SH3KBP1, PTPA, HS6ST2, AP1S2, HAUS7, ARMCX2, MORF4L2, RPS6KA3, PHF8, CLCN5, SAT1, AMMECR1, TAB3, SLC10A3, KRABD4, CHIC1, FMR1, SLC25A43, OGT, SLITRK4, CUL4B

Column: 13577_2022_685_MOESM9_ESM.docx-0-Downregulated_genes
Caption: Supplementary file9 (DOCX 60 KB)
Genes (50): FGA, CPB2, CES1, C8B, TIMP4, TNMD, ITIH2, UGT2B4, ALDH1L1, ECRG4, FGL1, APOH, HBD, TF, MYOT, CIDEA, ATXN3L, HBB, MYOM1, CKMT2, ADIPOQ, HEG1, ACSM2A, SCARA5, FGB, PLG, PRB2, NTRK2, HBA2, AADAC, THRSP, GLYAT, SFRP5, CDO1, SULT2A1, MAOA, FAM13A, PLIN1, SLC10A1, HBG1, ANGPTL5, OR6A2, NRXN1, FABP1, TSPAN8, HSD17B13, ALB, CYP3A5, AKR1C2, CYP3A4

Column: 13577_2022_685_MOESM9_ESM.docx-0-Upregulated_genes
Caption: Supplementary file9 (DOCX 60 KB)
Genes (49): ESRP2, RAB25, TMEM270, OLR1, LYPD3, IL20, TFAP2A, KRT6B, B4GALNT4, CRABP2, FSCN3, ASPM, E2F7, MMP13, SACK1B, LAD1, AP1M2, PDXP, PRSS22, CCNB2, EDN2, ASPHD1, CST4, MUC1, TJP3, BSPRY, ATP6V0A4, ASCL1, MMP1, MELK, ITGB6, GRP, COL11A1, BUB1B, CGA, KIF14, ESRP1, DEPDC1, PLA2G4F, E2F8, KRT8, ELF3, BUB1, CDC20, NUF2, PBK, CST1, MYB, EPCAM

Column: 13577_2022_685_MOESM9_ESM.docx-1-LIPE
Caption: Supplementary file9 (DOCX 60 KB)
Genes (50): KNG1, ABCA8, HPSE2, SCN4A, DNASE1L3, CAVIN2, SLC51B, DMGDH, CFD, HSPB6, NLGN1, C1QTNF9, CT47A12, FHL5, RBP4, RDH12, SORBS1, LEP, ADGRB3, NPY5R, ADH1B, OR52E8, TMTC1, MAOB, SVEP1, G0S2, S100B, PPP1R14A, LPL, CIDEC, XAGE3, ADRB1, ACVR1C, EPB42, MATN2, FGFBP2, GP5, IL6, LHCGR, RERGL, AUTS2, TRIM6-TRIM34, RXRG, C1QTNF9B, TRHDE, ABCD2, GPAM, GYG2, ZBTB16, GYS2

Column: 13577_2022_685_MOESM9_ESM.docx-1-CST2
Caption: Supplementary file9 (DOCX 60 KB)
Genes (48): SACK1D, ADAMDEC1, CDC45, TTK, RBBP8NL, EPYC, EXO1, H3C8, ERBB2, PPEF1, PAFAH1B3, S100A14, CDKN2A, H2AC13, MMP3, CELSR1, GTSE1, ATRNL1, ESCO2, KIF20A, NEK2, CDS1, CEP55, TOP2A, KRT80, ATP2C2, HMMR, ERBB3, PTK7, NECTIN4, COL10A1, PKIB, OR2B6, CXCL11, PITX1, HOOK1, KRT2, SOX11, RRM2, KRT19, SOWAHB, ANLN, PET100, CENPF, CDCA3, CDC25C, DEPDC1B, ERCC6L
